Paper: PMC9643473 (part 4 of 4)
Source: Rummagene, which extracts columns of genes from supplementary tables. Genes are given as human symbols even where the study used another organism, and not in the table's order.

Column: Table1.xls-omim_Gene-Gene_refGeneWithVer; Table1.xls-omim_Gene-Gene_refGenecanonical
Caption: Click here for additional data file
Genes (271): ABCA4, ACMSD, ACOX3, ACR, ADA2, ADAMTS3, AK9, ALMS1, AMPD3, ANK1, AP4E1, APC2, APOB, AR, ARHGDIA, ARMC2, ASCL1, ASXL1, ATN1, ATP5F1A, BCR, BDP1, BLTP1, CACNA1A, CACNA1H, CACNA1S, CACNA2D1, CACNB2, CAD, CASP9, CCDC174, CCNO, CD163L1, CEL, CELSR1, CEP63, CEP78, CFAP221, CHIT1, CLMN, CNTN2, CNTNAP2, COL17A1, COL1A1, COL6A2, COX4I2, CRYBA2, CTPS1, CTSA, CUBN, DACT1, DDHD1, DHCR7, DMXL2, DNAH10, DNAH11, DNAH17, DOCK6, DOK7, DSG4, DSPP, EIF2AK1, EPB41L1, EPG5, EPS8, ESCO2, ESPN, ETV4, EYS, F10, FAM149B1, FASN, FBN2, FBXL3, FGFR1, FLG, FLNC, FLRT1, FLVCR2, FOXF2, FRG1, FRMD4A, FRZB, FSIP2, FYCO1, FYRD1, GBF1, GFPT2, GIPC3, GOLGA2, GPBAR1, GPR85, GPX1, GRIN1, GRIN2D, GUCY1A1, HCCS, HFM1, HLX, HOOK1, HPS4, HTT, IDH3A, IFITM5, IFNG, IFT38, IGFALS, IL17RD, IMPG2, IQGAP1, IRS1, ITSN2, JPH3, KANK1, KANK2, KCNN3, KCNQ4, KDM6B, KHDC3L, KHK, KIAA0586, KIF6, KMT2E, KRT83, LAMA1, LAMB1, LCT, LFNG, LONP1, LRRK2, LTBP4, LYST, MACF1, MAFA, MAML2, MANBA, MAPRE2, MCC, MED13, MESD, MFHAS1, MICAL1, MLYCD, MSH6, MST1R, MYH1, MYH2, MYH7B, MYO15A, MYO18B, MYO3A, MYO5B, NCKAP1L, NCOA6, NEB, NEK9, NF2, NIN, NOTCH4, NPC1, NPC1L1, NPHP4, NPHS2, NR1H4, NUP188, NUP43, OBSCN, ODAD2, OPN1LW, OTUD1, PADI4, PALLD, PARP10, PAX4, PAX6, PC, PCARE, PCDH15, PDE11A, PDE4D, PDP1, PDSS1, PER3, PEX6, PFKM, PHF21A, PHF3, PI4KB, PIK3R5, PITRM1, PKD1, PKHD1, PLCZ1, PLEC, PNLIP, PODXL, POGLUT3, POLA1, POLE, POLR1B, PPARG, PTCH2, PTPRJ, PTPRQ, RAI1, RB1CC1, RBFOX1, RBM28, RIN2, RMI1, RNASEL, RNF213, RRP8, RSPH4A, RUSC2, SACS, SASS6, SCN1B, SEC63, SEMA6B, SEMA7A, SERPINA1, SHROOM4, SLC20A2, SPAG17, SPTB, SRP54, SSR4, ST6GALNAC5, STARD9, SUN2, SYNE1, SZT2, TBP, TBX3, TCHH, TENM1, TENM4, TENT5A, TEX15, TG, TGFBR1, TMC1, TMPRSS6, TP53BP2, TPM4, TPP1, TRAK1, TRAPPC6A, TRIM37, TRIM8, TRMT5, TSEN54, TSHR, TTF2, TTN, UBA7, UNC119, UNC13D, UPB1, USH2A, UVSSA, VPS13B, WRN, ZBTB11, ZFAT, ZFHX3, ZFYVE26, ZIC2, ZNF142, ZP3
